Source: Rummagene, which extracts columns of genes from supplementary tables. Genes are given as human symbols even where the study used another organism, and not in the table's order.

Genes (21): ATM, ATR, BLM, BRCA1, BRCA2, BRIP1, CHEK2, DNA2, FANCA, FANCC, FANCD2, FANCE, FANCF, FANCG, FANCI, FANCM, PALB2, RAD51B, RAD51C, RAD54L, RPA1
Column: mmc2.docx-0-Genes
Caption: Table S2

Paper: PMC9463535
